Source: Rummagene, which extracts columns of genes from supplementary tables. Genes are given as human symbols even where the study used another organism, and not in the table's order.

Genes (11): ARID1A, ARID5B, ASXL1, ASXL3, ATM, B2M, BCL11B, BCL2, BCL6, BCOR, BCORL1
Column: alm-45-1-90-supple.pdf-1-ALK

Genes (11): BIRC6, BRAF, BTG1, BTG2, BTK, CARD11, CCND1, CCND3, CD28, CD58, CD70
Column: alm-45-1-90-supple.pdf-1-BIRC3

Genes (11): CD79B, CDKN1B, CDKN2A, CDKN2B, CIITA, CREBBP, CXCR4, DDX3X, DIS3, DNMT3A, DTX1
Column: alm-45-1-90-supple.pdf-1-CD79A

Genes (11): EBF1, EGFR, EGR1, EP300, ETV6, EZH2, FAS, FBXW7, FOXO1, FYN, TENT5C
Column: alm-45-1-90-supple.pdf-1-DUSP22

Genes (11): H1-4, ID3, IDH2, IKZF3, IRF4, IRF8, ITPKB, JAK1, JAK3, KDM6A, KIT
Column: alm-45-1-90-supple.pdf-1-GNA13

Genes (11): KLHL6, KMT2A, KMT2C, KMT2D, KRAS, LRP1B, MAP2K1, MEF2B, MGA, MTOR, MYC
Column: alm-45-1-90-supple.pdf-1-KLHL14

Genes (11): NCOR1, NF1, NFKB2, NFKBIA, NOTCH1, NOTCH2, NRAS, NSD2, PAX5, PHF6, PIM1
Column: alm-45-1-90-supple.pdf-1-MYD88

Genes (11): PRDM1, PTEN, RB1, REL, RHOA, SETD1B, SETD2, SF3B1, SGK1, SMARCA4, SOCS1
Column: alm-45-1-90-supple.pdf-1-PLCG1

Genes (11): STAT3, STAT5B, STAT6, TBL1XR1, TCF3, TET1, TET2, TET3, TNFAIP3, TNFRSF14, TP53
Column: alm-45-1-90-supple.pdf-1-SPEN

Paper: PMC11609706
